Paper: PMC11806828
Source: Rummagene, which extracts columns of genes from supplementary tables. Genes are given as human symbols even where the study used another organism, and not in the table's order.

Column: 12935_2025_3667_MOESM1_ESM.pdf-0-PTEN; 12935_2025_3667_MOESM1_ESM.pdf-0-PTEN_1
Genes (20): ARID1A CHD4 CSMD3 CTCF CTNNB1 DNAH7 DST FAT1 KMT2B KMT2D MUC16 MUC5B OBSCN PIK3CA PIK3R1 RYR2 TP53 TTN ZFHX3 ZFHX4

Column: 12935_2025_3667_MOESM4_ESM.xlsx-Sheet1-Unnamed_1
Genes (6): ASPM C2 CDC7 CENPE DEPDC1B KIF23

Column: 12935_2025_3667_MOESM5_ESM.docx-0-Gene
Genes (6): ASPM CDC7 CENPE DEPDC1B GAPDH KIF23
